Paper: PMC10187174
Source: Rummagene, which extracts columns of genes from supplementary tables. Genes are given as human symbols even where the study used another organism, and not in the table's order.

Column: media-2.xlsx-Sheet1-GeneSymbol; media-2.xlsx-Sheet1-HGNC_ID
Caption: pathogenicity in the literature and an additional 9 were hypomorphic or mild clinical variants (**table S1**)
Genes (27): OCA2 BRCA1 ABCC6 FAM111A MYO7A PKHD1 MYBPC3 SOD1 ATP7B SGCA PAH COL4A1 F9 ACADM SLC26A4 PRKN VWF GALT BTD FDXR ACADVL TTR TNFRSF1A SAMD9 HGD LDLR ACVRL1

Column: nihpp-2023.05.01.538953v2.pdf-3-Unnamed_0
Genes (16): ATP2B2 NR4A2 XPO1 RAB5C EIF4A2 PIP5K1C MARK2 CELF2 MFN2 MED13 SPOP MAP4K4 AP1G1 LMBRD2 SPTBN2 NOTCH1
